Paper: PMC10681645
Gene lists read by software from the paper's tables and supplementary files (Rummagene). Names were converted to human gene symbols, whatever the organism studied; row order is not kept.

Column: HBM-44-6364-s001.docx-5-Gene
Caption: regions within an individual. Detailed descriptions of radiomics features can be found in Table **S1**  Data S1: Supporting information  Click here for additional data file
Genes (28): APBA1 GSK3B LRP1 CHRNA3 MAPT PLAU CASP3 ACHE BACE2 ESR1 ACE CTSB APLP1 PSEN2 PSEN1 DBN1 LRRC15 SORL1 KLK6 APP BLMH BCHE IL1B APBB2 A2M APOC1 APLP2 KCNIP3

Column: HBM-44-6364-s001.docx-8-Overlapped_genes
Caption: regions within an individual. Detailed descriptions of radiomics features can be found in Table **S1**  Data S1: Supporting information  Click here for additional data file
Genes (16): RSPO4 BNIP2 MXRA8 OSBPL9 TEX9 HEY2 PREX2 STK33 FOXO1 EPHX2 SIX3 KLHL13 AASS CYBA CD38 WWTR1

Column: HBM-44-6364-s001.docx-8-Overlapped_genes_1
Caption: regions within an individual. Detailed descriptions of radiomics features can be found in Table **S1**  Data S1: Supporting information  Click here for additional data file
Genes (15): ACHE PARD3B EYA1 ZFHX3 RAB2B CD44 HEYL MYOM1 THBS4 LAMA1 BTN2A2 STXBP4 CYBRD1 SLITRK6 GBP3

Column: HBM-44-6364-s001.docx-8-Overlapped_genes_2
Caption: regions within an individual. Detailed descriptions of radiomics features can be found in Table **S1**  Data S1: Supporting information  Click here for additional data file
Genes (15): AK3 NAV2 PBX3 TIMP3 SMIM10 RASL12 SALL2 ZFHX4 LFNG CD99 HPSE2 SUCLG2 CYP7B1 FABP6 GINS3

Column: HBM-44-6364-s001.docx-8-Overlapped_genes_3
Caption: regions within an individual. Detailed descriptions of radiomics features can be found in Table **S1**  Data S1: Supporting information  Click here for additional data file
Genes (14): SULT1C4 ZFP36L1 RGS1 PCBD2 SMIM30 ANO2 SAMD11 GPR149 TNC DHRSX NKAIN4 CA12 CHODL HSDL2

Column: HBM-44-6364-s001.docx-8-Overlapped_genes_4
Caption: regions within an individual. Detailed descriptions of radiomics features can be found in Table **S1**  Data S1: Supporting information  Click here for additional data file
Genes (12): SP110 TTC38 HVCN1 APOC1 RGS8 SUSD2 GPR183 DRD2 ZFP36L2 SCIN PDLIM5 NPC2

Column: HBM-44-6364-s001.docx-8-Overlapped_genes_5
Caption: regions within an individual. Detailed descriptions of radiomics features can be found in Table **S1**  Data S1: Supporting information  Click here for additional data file
Genes (10): ECEL1 PIRT SPARC HADHB UACA ID4 AQP1 ZIC1 RGS9 NPL

Column: HBM-44-6364-s001.docx-8-Overlapped_genes_6
Caption: regions within an individual. Detailed descriptions of radiomics features can be found in Table **S1**  Data S1: Supporting information  Click here for additional data file
Genes (14): IL13RA1 HEBP1 VAT1 NTSR2 SERPINB1 CCDC80 SYTL4 TENT5A SPATA13 ZIC3 EFEMP1 PLEKHA4 AQP5 RHOC

Column: HBM-44-6364-s001.docx-8-Overlapped_genes_7
Caption: regions within an individual. Detailed descriptions of radiomics features can be found in Table **S1**  Data S1: Supporting information  Click here for additional data file
Genes (16): CXCR4 NUPR1 CD226 MSN ITGB8 FMO2 ATP11C PLEKHA7 WDR49 EFNA2 RMDN1 ZIC4 SRGAP1 HES1 TAL2 SINHCAF
